Source: Rummagene, which extracts columns of genes from supplementary tables. Genes are given as human symbols even where the study used another organism, and not in the table's order.

Genes (11): G6PD DNMT1 STAT3 HEXB ESR1 AR ECM1 LIN9 MMP23B BMPR1B C4BPA
Column: 40813_2021_Article_226.nxml--Gene_name
Caption: genes based on the network relationship of DEGs by using string online platform (Table **7**)  The detection of eleven hub genes and the protein-protein networkCOX1COX3CYP11A1DHRS4HSD3B1MSMO1NR4A1PTX3RLNSCARB1STAR

Genes (10): DHRS4 MT-CO3 HSD3B1 STAR MT-CO1 MSMO1 SCARB1 PTX3 NR4A1 CYP11A1
Column: 40813_2021_Article_226.nxml--Gene_in_node1

Genes (1595): LARP4B PALS1 ATOSA RNF19A PIR ATP2C1 KLC4 UFSP2 RIPOR1 ACSL3 PSMD7 PGM2L1 COL3A1 ITCH EFCAB14 PTBP3 TRABD RPAP1 ZNF292 RNF8 ZNF335 PLCB1 NOP58 DDB1 CTSH LYRM1 SPCS1 COIL KLHL24 XPO7 MINK1 TBC1D7 ANKRD12 FKBP4 LMO4 CCNG2 SYDE1 POLR1B GLT8D1 LAPTM4B ARHGAP12 DHRS4 SLC38A5 KIF20B ACO2 MIB2 PPP1CC CRY1 SERPING1 PPIL4 DOLPP1 MED28 HM13 DECR2 PGLYRP2 PCYOX1 LYSMD4 MRS2 SMC3 LGALS8 TBC1D13 PIGN OAZ2 TMEM14A MYCBP2 FERRY3 TPST1 ARMCX2 PHF20L1 NARS2 AAGAB AFF4 RPL6 IDNK TMED9 TMLHE WDR37 SVEP1 IMPACT UXS1 ZNF263 GGT5 HSPA4L TSLIG3C DHRS11 CUL1 ID2 ETV6 STAT3 BLOC1S2 SRSF7 STAT5A ZFP30 G3BP2 PPP6R3 ANKS3 CAMTA2 SMC4 EXT2 BCKDK BNIP3L TRAPPC14 SSBP1 PAK1 NEMF CDC42SE2 RNF121 MPHOSPH9 NDOR1 ARAP2 CAPN7 CLIP1 SDHA CEP43 RCSD1 RAB11B DNTTIP1 AP3M1 TWSG1 SETX PPP1R13B OSBPL1A RAB10 FMR1 TSC2 LEPROT USF2 CCNB1 IKZF2 ACP1 TPD52 COPG2 HPS4 ATXN2L PAFAH1B1 MAPRE3 ANAPC7 PRCP EPS15 RBM12B ITGA2B ADCK2 SNAP47 TUBGCP3 WDR33 SAFB2 SRPK1 GORASP2 C1orf21 TXNDC9 AGPAT1 SMOX APP SMAD2 RORC STK3 NUBP2 CASP10 RASA2 SBNO1 ANKFY1 POLL C7 NDUFV2 CHORDC1 IRAK4 XPNPEP1 PLEKHA4 DKC1 PBX1 DCPS DCP1A SVIL RPL3 PSMD4 NIT1 EGFL7 COL13A1 YIPF2 BTBD1 TROAP SLC35A1 SLC30A7 SERPINE2 VRK2 RNF128 DERA MPV17L2 WDR82 CRLF3 ATG13 RIT1 SCARB2 MED16 ANKRD39 LIX1L RFC4 ABLIM2 CCT3 SF3B1 RNF14 FSD1L RSF1 ARIH2 RASA1 ADGRE5 ABCB7 PPIG RILPL1 SLC68A1 VCP UROS CNOT3 PIK3C2B ADH5 CAMK2G CLK3 NCOA7 MVK NOC3L NXPE3 TEAD4 DAG1 ALKBH6 CHD1L TPST2 WIPI1 A2M MRNIP TMEM168 NIPSNAP3B ATAD1 ABCA4 CNPPD1 RRP1B ASPH ASL PCOLCE2 WDR46 KDSR PPAN AMBRA1 PLEKHM1 FKBP5 ACTR8 GPR180 TFE3 SLC12A9 RBM5 PATL1 ARHGEF40 TTLL1 MBD1 TLK1 PHACTR1 HNRNPK ZBTB17 ACBD6 CSTF1 YIPF3 SLC25A36 MTIF2 DDX42 CSNK1G3 DYNLRB1 SQSTM1 B4GALT1 EIF2AK3 METTL3 RCC2 CCNC LANCL2 DPY19L3 FCHO1 OXCT1 DPYD NID2 FYTTD1 SRSF4 AP1M1 GTF3C6 MTOR RIPK1 DCTD HEXB IAH1 GPATCH2L CHUK PGAM5 RALY MYO6 DUSP10 MICAL1 PRRC2C COG6 ACADSB ACTMAP TERF1 FAR1 UBE3B DOK2 PTP4A2 IL18 SEMA6D QKI CEP164 MSRB3 TAF9B EXOC2 POMGNT1 INVS HNRNPM DHRS7 RPL34 MCOLN1 ATR RBBP4 ANXA4 AFTPH NELFA TIGAR KXD1 MBNL3 NUDCD3 BOLA3 ELMOD3 COL1A2 NDUFS2 NIN SPRYD3 UBR2 ANKRD13C DOCK5 MST1 NCOA4 HSPBP1 TRAM1 PLIN3 ACCS HLTF ZNHIT6 ELP6 QRICH1 NUP188 SRI LUC7L TEX2 NAA15 HYI ARVCF AASDHPPT NELFE ALKBH8 NOB1 CLCN2 LRIG1 TCIRG1 WDR48 IP6K1 CDK7 TBC1D19 ST7L PUS1 PPP4R3B DDX39A NGLY1 GLS ERCC8 TAGLN USP4 SMNDC1 HMGCR LIMK2 PPID NUB1 ERMARD ERGIC1 MRPS10 FNBP1L NANS ARID5B PARP8 ANO10 SUSD6 PHTF2 MINDY3 TCTN1 LRRC8A EMC10 GRB2 EHD2 SRPK2 KANSL1 SLC35G1 EP400 MAML1 LDLRAD4 EXOC3L1 CDKAL1 CHST15 ESYT2 EFCAB7 ELP2 NCSTN RAD9A NMRAL1 BCKDHB PDLIM5 FAM13C ZNF711 LMBRD2 NME6 NBR1 ARL2BP FAM135A ZFP69B ARL1 ABCE1 RNASEH2A XKR5 PCMT1 ACOX2 TUBGCP2 RBPJ EMC2 DSTYK UIMC1 INTS10 SLC37A2 MTMR2 CACNA2D1 PER1 SUN2 XRCC5 CDK9 PSMA3 BAZ2A YKT6 THAP7 METTL8 RCBTB2 PRPF4 TCF7L2 TRAK1 MRPL28 MED25 PRKAA2 PRRC2B OPTN C9orf78 CCDC90B USP8 PRKAA1 POFUT1 RBM6 TMEM68 SLK DGCR8 CADPS2 ADAMTSL4 GFPT2 LACTB WSB1 KATNBL1 RETREG2 CD34 ZFYVE27 TEAD1 FHOD3 REEP5 FBXO38 SLC30A9 ATXN7L1 ZNF7 TYK2 FHIP2A SLC25A24 GLMP SLC39A1 UBE2L6 HPSE FAM185A ABTB1 ACOT9 ZC3H7A ITGAV ATG2A DPP8 RNF149 VCL NEK1 PLEKHG3 SHFL AZIN1 HELLS ADGRL2 STAU1 SLC35F5 NF1 NRDC NT5C2 KDM5B DDR1 FADS2 STAT1 LAMA4 FNBP1 NSUN6 PHF11 PAPSS2 FBXO5 BBS7 PRMT1 EIF4G1 PLA2G6 STRBP DPH5 PIK3C3 NONO PPIL1 XRCC1 CAPN3 PARP9 STN1 BTRC OSBPL9 ABLIM1 RYK EIF2D GRIA3 RBPMS CD151 QTRT1 VRK3 ANKRD10 AMZ2 FMO4 MTX1 SSH1 KRAS LITAF GNL3L KIAA1217 CHCHD3 COXFA4L3 SORBS3 ST6GAL1 HUWE1 RBM39 SPPL3 INTS8 CCHCR1 ANKRD17 ULK3 IMMP1L ARL6IP6 CAPRIN2 FOXN3 GRN CDC42BPB RAP1A ETV1 POLDIP2 SNAPIN EPHX2 RPUSD1 CEP68 MTERF3 MTDH PEMT XPC ZDHHC1 PKM GNL3 CLDND1 SLC37A4 UBE2K FADS1 SRPRB FTSJ3 AP2M1 RPL23 ITGB3 TFG UAP1 CLYBL ELF1 DPM1 MED15 TESK2 ADCY4 MAPKAPK3 WDR31 NR1H4 NRBF2 KDM1A RCE1 DXO MACF1 ZC3H8 CRAT RHOBTB3 GFM1 FANCD2 MMADHC TPPP3 JADE1 GALE UNK TPM1 TTC38 LHFPL2 KAT6B ESD SNX14 LAD1 GGA2 RBMS1 MUL1 CNOT2 NLE1 PPIP5K2 PTDSS1 NFKBIZ MFSD1 CYB5B PGD BIRC6 SORD E4F1 FIRRM STX2 TBL2 DSN1 GNPDA2 MAX ARMC6 RPS3 ETS1 FAT1 URM1 EIF4A2 HOOK2 GRB10 PPP2R5D PDK1 OXNAD1 NISCH STAMBPL1 RPL5 APH1A BET1L MPC2 AIDA TACO1 STT3A IVD ZNF148 PSRC1 EMSY USP25 SPTLC2 DNAJC10 SMIM19 MAP3K7 DST RABEPK MFSD8 C4BPA PMS1 NT5DC1 ANGPTL7 ALDH5A1 COL14A1 TNFRSF1B FAM114A1 SPTAN1 CDC16 FBLIM1 SYNE2 KIAA0753 PYGL RAB18 RHBDD3 CLTC ATE1 TRADD GORASP1 FBXW8 HK3 DBNL BCAS3 MTNAP1 SWAP70 PARP1 MTM1 DHX32 KIF12 CFLAR REEP4 SH3GL1 NUCKS1 CAT NUDT22 SNX13 ANKIB1 TMEM50A HAO2 CCL5 TMBIM6 TNFSF10 MBNL1 SCAF11 LIPG PEDS1 DNAJC2 GRK5 HSD17B13 PDHX VWA5A ARHGEF1 CYB5R1 ATP11C SUMO3 ZNF606 ADAMTS9 ADD1 ALDH18A1 ACBD4 ARFIP1 KIF4A EPB41 NFE2L2 SLC30A5 MAN2C1 DDX6 TMEM54 EIF4E NUDT17 ING3 TCEA1 CARMIL1 RRP8 CYP11A1 PI4KA SAE1 ARL6IP1 DENND2A TRAF7 ANKRD27 SDE2 C18orf54 PSMD12 PTOV1 EDEM2 NKTR DPCD PPHLN1 TUBA1B LDLRAD3 EXOC1 SCAP LRP6 CREB3 AKAP9 CNOT7 ITGB1 AP2B1 TUBB2B BMPR2 EIF2B3 DCAF12 ABCB8 MRPS11 TNK2 LMAN2L STK25 BCAT2 TMEM106A G6PD BBS4 PGAP3 DAXX EIF4A3 ZFAND2B PQBP1 FLOT2 RARRES1 RASGEF1B PHF7 HBS1L ZSWIM6 CATSPER2 WIPI2 SEC31A FERMT2 ZNF274 PIGA TPRA1 WDR7 BRD10 TMEM59 FAM171A1 TCTN2 PBLD FASTKD3 BSCL2 UEVLD COMT DNAJB4 SP110 CC2D2A FAM161A RPN1 ARFGAP3 NFIB IFT20 FBXL20 CRBN EXOC5 ANKRD16 ZNF333 BCL2L13 MPI PTPRK RCN2 UBAC2 FRS2 PLEKHA1 CYB561 PAAF1 TNFRSF1A GNPAT RNF167 ZNF106 NRP1 TRIP12 EDC3 TIPRL PTPA EMC3 ACAD11 CHST10 BLTP3B TMEM126A MSMO1 AGK GK5 PIN4 THUMPD2 UCK1 GLRX3 ADAM9 ABHD14A MAPKAPK5 ATG5 PNPO MPZL1 PCSK7 TGFBR1 ARV1 PNKP ICE2 CLPX TM7SF2 CTSS GPRASP3 NAP1L4 TMEM245 AP1B1 RBM10 POC5 CEP63 CUTA PPARG ANO5 PSEN1 ZFAND2A TTC5 RUSC2 IL33 HAUS1 DIP2B TRPV2 CEP295 CHD3 EIF4E2 VAMP7 SLC17A5 VIM ACOX1 HP1BP3 DEAF1 GIT1 PSMC6 PSEN2 TOGARAM1 ABHD3 TMEM222 RABAC1 TFDP1 WDR76 STK16 MAP1LC3A SENP6 GTF2H3 PEX1 SLC50A1 SNRPN SLC4A7 TRRAP SLC25A39 SETD5 PEX14 ATXN2 EMC9 STIM1 NDRG2 ZW10 IRAG1 ARRDC3 CHD8 SCYL3 IMMT SEC24B RANBP17 PSMB1 CREG1 DESI2 DPY19L4 RB1CC1 PUS7L CUTC DCTN3 RALGPS1 CTNNB1 PPP6R2 BAZ2B USP37 FYCO1 ITPR3 DLGAP5 BECN1 CEP85L ATP6V1D PABPN1 SCPEP1 ANXA2 ATOSB NOX4 VAMP4 TRIP6 CAPG RANGRF LRCH4 RIC8B MIGA1 PLPPR2 CFAP96 OSTM1 DMD ARID5A VPS29 CCSER2 GMPPA AGBL5 SZT2 THG1L PRKCSH RNF111 CCNL1 ZCCHC8 MAPK8 HHAT RNF13 SIK3 MTERF1 RPS18 GDE1 CHID1 SEC24A VPS53 PLOD3 STAR PPFIBP1 PISD RBBP5 MFGE8 ICMT ZNF346 FGD2 ROCK2 IL27RA ZNF207 SENP2 TMEM132A RAD23A COMMD4 ARRB2 QSOX1 METTL25B ENPP2 SNRNP40 RALBP1 DNAJA1 TELO2 RICTOR RNF4 ABLIM3 ABHD17B HAUS5 RASA3 GPT2 DUSP4 ARPP21 FASTK SAFB NECAP2 CCDC81 NPY1R PIAS4 MIER2 DMXL1 CTNND1 SLC15A4 RSRC2 PRDX2 ETFDH RDH12 TMEM260 FN1 MAMDC4 CD83 MMS19 CLU ZSWIM8 YBX3 ETNK2 UGDH RC3H1 MSR1 RHBDF1 PIGO RDH11 COG1 DGUOK PPP3CC YJU2B PIK3C2A JMJD1C PLEKHA7 ZNF395 FAN1 RETREG1 PAFAH2 TRIP11 PRPF39 RCCD1 HADH NUMBL TLK2 FUBP3 TDP2 RAB23 CTSA SH3D19 KIF2C ADAM33 GTF2H1 DCK TARBP2 G3BP1 SPG21 SARAF CRELD1 FAM131A MEMO1 TEX10 RRAGD YIPF1 KDM6B PTPN13 EBAG9 SMARCA1 PCCB TNS2 DYRK1B SFMBT1 CHD1 GOLGA4 CIPC ZNF596 CD200 AGFG2 GAPVD1 PARP16 IPO4 HADHA ASAH1 RPUSD3 WAPL FUT8 ME1 DPF2 AIFM2 R3HDM1 PDLIM4 MAVS RUSC1 STMN1 FUS UBXN6 TNPO1 CEP290 RCC1 USO1 MMD NAA16 DNM2 PHF12 UBE2I PHF1 GPI PXK PANK2 ODF2L ST8SIA5 JMJD4 ANGPT4 TTC17 IFT52 PRR14 SNX27 VSTM4 MTSS1 CALU CSK CCM2 TMED10 SCARB1 PDE9A BACH1 UBE2V2 AEBP2 SKIC2 LMNA ITGA8 ATP9A GAS2L1 UBA7 MTFR1 ATG7 TRIP4 CDC27 CEP78 TAOK2 DHRS1 PEX6 USP2 NPRL3 GTF2E2 DDHD1 TMEM63A TARS2 N4BP1 PLD4 RBM26 TM9SF4 DECR1 RPS3A MXRA8 THOC7 NEBL MGRN1 LCORL DIS3L NAA35 RIMOC1 FBXW4 LENG8 PLA2G7 DCN CTSB DOK1 USP11 STK38 XRN2 MED12 PLEKHM2 FDFT1 NHSL1 PTPN21 C4A BAZ1A USP19 SRSF5 RASSF7 USP1 EWSR1 MTRR ALG13 ROPN1L NIT2 MMP11 ATP6AP2 UBXN8 MCM3AP LPCAT4 NIPAL3 TMEM134 P4HA1 ALDH3A2 ZMYND11 POU2AF3 RABGGTB TRNAU1AP TAMM41 MKKS ZDHHC8 MAGT1 THOC2 RMND1 CDC14A PRPF40A GALK2 PPP1CB PARG DNMT1 KCTD6 TTK SH3BP2 KIZ SMC1A KANK3 TMCO1 SMARCA2 PLXND1 NR1H2 CYB5R3 SLC7A7 ZFP36L1 BUB3 LTN1 PKD1 RPAP2 PDCD10 FAF1 SRRM2 DMTF1 SUGP2 CASD1 CAPZB MAP4K4 IVNS1ABP TMX2 NOP56 SAMD8 RMDN3 TSPAN6 SLC41A2 COQ6 RAD52 MKLN1 ADAM17 CCDC25 NTHL1 TTYH2 GRB14 DDHD2 PSAP GATAD2A VPS39 TTC13 TMEM131 TOMM34 TTBK2 SLC16A5 HEMK1 SQLE GTF2I ZC3HAV1 CCDC15 DHX30 TMEM33 SH3BGRL ATF7IP GHR DDX17 UBA6 SENP5 GALM SDHC RNF138 FAIM RPS6KB1 CCDC62 ALKBH3 DNAJA4 NSD3 PREPL MRTO4 PLSCR3 RAP2C CYB561A3 ELOVL7 RPRD1B SKIC8 PDCD4 CHCHD10 VTI1B AK1 MRPL39 ELAVL1 ABCC5 HECTD1 DNAJC13 IRF1 ZSCAN12 ECD U2SURP SGK1 CBFA2T2 C9 ANKS1A FCGRT ABHD1 NAAA USP9X SEC63 BRD8 TRPM7 MPG NASP CERS2 PUM2 SLC38A10 CALR NOTCH2 TMEM205 NSRP1 ATL2 TMEM216 MTMR10 POLK USF1 UBQLN1 SLC9D1 VCAN NEXN CCDC88A MBTD1 TSPAN9 JARID2 GSS SGMS1 ACTA2 RNF214 EZH2 VARS2 STING1 CARM1 FECH CLINT1 CAMK1 ECI2 SCAMP1 SMTN DYNC1I2 MPHOSPH8 SON CREM TFPT SAT1 GOLGA5 GNL2 NAMPT RBBP7 MAOA GTPBP1 ACSM3 GMFG TCF3 SRSF10 ACAT1 RGCC GPN1 CHGA SMC6 DNPEP PSAT1 CCDC66 PLXNC1 TRA2A ZNF655 KGD4 SLC5A6 MCAT TMTC4 USP16 LRRFIP2 TXN2 RAB27A IFRD1 TINAGL1 OTUD7B MYEF2 GPR137 MTO1 RBM17 RBBP9 MSL3 KPTN MYO19 SLC37A1 TMEM44 CTSC WAC STX12 UBE3A JAG1 DLL4 BNIP2 ENTPD1 FZR1 FZD3 WARS1 RBM41 FADS3 ACSS1 PAPOLG SMYD4 CREBZF MORN4 FXR1 DHRS3 STX10 ST3GAL1 POLR3C MANEA ANKHD1 PIK3IP1 DRC4 CORO1C USP20 IFIT1 RGL1 AREL1 GCLC ZC3H14 TMEM176A POLH INPP5B CCDC120 MTMR3 BPNT1 NIPBL SULF1 COL4A2 VAPB CD302 RETSAT POLR2B STRN4 NCOR1 FMO1 IFI44L SWT1 DHX15 SETD9 GYS1 UST ACADM DNAJB14 ILF3 NAP1L1 PPP2R5C KHK ARPC3 MSRA ADAM19 SIMC1 COPS5 ORC4 VPS16 ZKSCAN5 SMG7 ZNF75D GPBP1 CASS4 FKBP8 RAB9A PALB2 RGS5 CWF19L1 GNB1L KLHDC3 SAC3D1 SEC31B ABI3BP OGFOD2 LZTR1 FXR2 RHOT1 TTC3 COMTD1 WDR74 DAB2 CNOT1 MCU HERC1 KAT8 SGTA UROD HYCC1 TSTD2 WNK1 COL6A3 TIMM17B PEX5 FRMD4B ZNF410 TC2N IGHMBP2 STAG2 POLD2 PRKAR2A TNPO3 RFXANK GPAT3 CLK4 MOV10 ACIN1 USP30 RRP36 PRR5L TIPIN BTBD7 NEK3 UBQLN4 MICU1 MED1 SPPL2B CBL CHTOP HHLA2 CIAO1 MBOAT7 FAF2 SLC8B1 PRDM4 TNFRSF12A MACROH2A1 ZNF618 SEC61A1 LMF2 BUD31 PPP6C AGPAT5 TP53INP2 ENSA TBC1D15 LRCH1 PLA2G3 RIF1 TRMT11 PDS5A HEATR5A HSPH1 LAPTM5 SMAP1 ADAMTSL2 ACSS3 KYAT3 CD247 GSTA4 LINS1 TCAF1 INTS14 IDH2 GGNBP2 ADM BCAP29 ANGEL2 TSEN2 KLHL18 TADA1 TFDP2 CPED1 P4HA2 KMT2E RAB11A PTH1R PAM COASY ADAT1
Column: 40813_2021_226_MOESM6_ESM.xlsx-Sheet1-Unnamed_1
Caption: pig and Large White sows [31], 1,597 DSGs from ovaries of Xiang pigs (Table **S6**)  Additional file 6: Table S6. Compare of DSGs between Xiang and Large White pigs

Genes (14): TM7SF2 SCARB1 LSS NSDHL FDFT1 SQLE CYP11A1 MSMO1 DHCR24 HSD17B7 SC5D CYP51A1 SOAT1 LIPA
Column: 40813_2021_226_MOESM3_ESM.xlsx-compare_of_path_from_Yorkshire-Unnamed_3
Caption: the genes only expressed in XL libraries had no statistically significant GO terms (Table **S3**)  Additional file 3: Table S3. The KEGG and GO enrichment for DEGs and DSGs of Xiang pig and the compares with Yorkshire pig

Genes (2481): WFS1 KCNU1 CCDC171 SKA3 RAB11FIP2 STIL SLC6A17 NFAT5 MYO9A SASS6 ARSA ZNF510 PRSS35 GADD45G CC2D2A CITED2 NFKBIB UNC5D TNKS SEMA4D OSGIN1 TEX9 COLEC12 FOCAD SLC9B1 GRIN2A CARF TOP2A NDFIP2 PSD3 CD40 ZNF644 YBX3 AUTS2 MRPL34 ATF4 TPST2 AADAT FAM171B BOD1L1 SYT1 CYB5A HSF1 SURF4 PLAAT3 MST1 HELLS SELENOS RPS18 LIN9 MVD PCNX1 TRIB2 GLIPR2 TNRC6A SAMD11 PRR5 SLC12A1 YWHAQ PRDM6 TLNRD1 ELK3 FAM186B HSPH1 PYGM PHLDB2 WDR76 NDUFA8 DZIP3 PLA2G4A VPS50 NANS AURKB CSRNP1 DIAPH3 MRPL4 SOCS3 ZNF169 CCDC191 TONSL FAM78B CDK1 ZNF106 CATIP ATP5F1C USF2 MYCBP2 RNF19A FAM43A NPC1 ATP6V1H PHYH SLC10A3 PRKCE NCAPD3 DOCK6 LGMN HES4 C18orf54 MAN1C1 FAH SRRM5 CAV2 STXBP5 FOXRED2 PTK6 ST6GALNAC4 COQ10B C12orf57 CSRP1 CNNM2 VPS13D SMPD3 RAB11B GSTO1 IQGAP3 ANKRD61 SPP1 CPT1A SQLE ZNF619 FSTL1 MILR1 NTRK1 TCIM TIPIN ATP6V0D1 SMAD4 EMC3 PCLO GINM1 PLCB4 GRB14 C14orf93 CRYBA1 TK1 TP53INP2 RNF5 UBE2C ARL8B STMN3 TACR2 FAM149A SPATA21 TMEM97 KIFC1 KIF4A PTPRN TET1 GABPB2 ADH4 KIF20B BANF1 KCND3 UBC INO80 HECW1 LRRN1 LAMA1 MYEF2 TAMALIN LRRC10B FAM32A SLC25A28 IHO1 EREG COX17 CTRC GRHL2 PDK4 PLP2 KCTD12 NCOA2 SMIM14 WNT10B KIAA1958 SLC16A12 ZYX MEIOB GPRC5B SENP1 THSD1 DYNLL2 MED12L DUOXA1 COPS8 HPX RBM47 TUBG1 PSPC1 NUP62CL FUNDC2 KANSL1L SVIL CAPNS1 RAP2B CPM ZNF584 H1-4 MIS18A NCAPH SLC7A11 PRELID3A NADK2 CTSZ TPGS1 PARM1 EPB41L5 PLCE1 RGS7 PRICKLE2 ARAF SGO2 SELENOW UBA6 HNRNPL UHRF1 LMNB1 SLFN11 GNAI2 NVL GPX1 BARD1 CCL21 MAML2 ZNF470 ACKR2 PRDX1 NTMT1 SPCS3 ACAT1 AQR BCAT2 EHD3 MT-ND4L SCAI PLAUR DDB2 CDC25C COLQ ANKAR FABP5 SRM SERPINE1 ATP1A1 ESAM HEATR1 MMD MARCHF2 ARPC3 WFDC1 HSD17B12 RACGAP1 ZBED2 NFXL1 ZNF232 PDGFD DUSP9 NDUFB4 GUK1 CLDN19 MYCT1 YPEL5 CTHRC1 VSTM4 GIMD1 SDHD SPRTN CA4 WFIKKN2 PGK1 CCL26 CPZ TSC22D3 IL1R2 RBM26 RMI2 SLC24A2 STRBP HIGD1A NCAPG COBLL1 PPFIA2 APC2 OXTR KIAA0930 ODC1 MAFF REEP1 ASTN1 KIF18B SOX10 ARMC2 DYNLT3 SIAH2 FKBP5 SDHC IRX3 RAP1A NRIP3 ANGPTL2 LYPLA1 SRGAP1 RHEB NEU1 RTN4RL1 CMTR1 FAM234A MED9 CDCA5 TMBIM6 HSD17B7 ARPC1B MOB2 CDKN1A ZFAT ATAD2B SBNO2 RGS4 AP1S3 ZBTB7C ABCC3 CYP21A2 FOXO1 ZNF423 CDC34 PCDH7 PRDX2 TRAPPC9 FMO1 SRBD1 ZNF544 MAP3K2 SERINC1 RYR2 KIF2C PPARG ZWINT SPOCK2 NSDHL CHP1 INSIG1 FOXN3 SH2D3C ITGA8 DEPDC1 ARHGAP22 CCNE2 TUBB4A PLAU CD82 RAPGEFL1 PYGO1 PHETA1 SEMA3G STAT3 METRNL TOPBP1 B4GALT5 GNS TMEM74 TMPPE MMP15 GASK1A RBM18 MT-ND5 ADAMTS12 NUP210 FREM2 METTL9 AR MMP16 ACTBL2 THTPA NEK2 IFI30 MAP1LC3B LIMK1 ATRX RXFP4 CXCR5 AICDA C1RL SCARB1 NR4A2 MYDGF EXD3 ZNF865 KCNH7 BRK1 ST3GAL1 REXO5 WBP2 PALB2 MGLL SLC25A25 HADHB MAP6D1 B3GNT2 DROSHA MYOG PPP1R3B G2E3 FAM89A DPP3 MTFR2 TMEM127 QRFP VEGFC PCDHGB5 PDZK1IP1 HPRT1 UBTD1 QPCT ERC2 TNFRSF21 PITPNA AKT1S1 SLC35B1 RBPJ SLC2A4RG EIF1 CHP2 DNAJB9 ARPC2 DLC1 MPC2 ITPRIPL2 NDFIP1 NPDC1 SGK1 CYP2S1 HKDC1 PRDX4 VRK1 ARHGDIB MSMO1 CTSO BCL11A MAB21L2 RHOQ PLK2 PARPBP B3GALT2 ADARB2 GFM2 DSN1 ATP5IF1 RBM12B CD209 BICC1 ZSCAN2 MCPH1 TMA7 TOR4A PHIP DHRS11 HSD3B1 SNX31 DENND4C ZC3H12A CEP112 NSUN7 SDCBP ERBB4 WDR62 YWHAG DOCK4 KLF2 ANGPTL4 MFSD1 SEC16B MYBL2 RRAS HCFC1R1 PARD3B TNFRSF1B HERPUD2 IDH1 GJA4 SPSB1 ESRP2 SV2A TICAM1 ERRFI1 RUNX1T1 EPHX1 BBS12 CCDC9B ATAD2 CDK14 GLS2 TLN2 CD81 NOTCH2 CCM2L SBSPON PRMT2IP ANO1 MYADM RSF1 EDN1 PLAC9 BCAM NSD1 POLE MTR ADM BLM SCP2 ATR MFHAS1 RASL11A GABRB1 RALB DBF4B CAPZA2 UBE2M RPL17-C18orf32 MAPK10 E2F2 CYP20A1 STEAP3 S100PBP MRPL52 SNX3 SLC25A5 DHCR7 PRKDC PCM1 ZNF333 NCS1 RANBP17 RGN ZBED8 TPPP3 ADAMDEC1 ACKR3 GARNL3 NT5DC2 FAM161A EXOC6B SPNS2 CYP11A1 HMBOX1 SLC5A3 SOD3 CECR2 TSPAN6 C8B DOC2A CEP295 FHL3 MME C1orf122 GPR171 SERPINF1 PERP MAP2K6 BDKRB2 MBOAT7 CYP1B1 TMEM100 GOLGB1 LIF LPAR1 G6PD PEDS1 EGLN3 POMGNT2 MN1 APLNR ATF7IP2 TMEM258 ZFP62 PDE6C NEB ANGPTL3 KLHL35 RNF128 SRGN PDLIM7 SRF SLC24A1 BLTP1 ANXA5 RAVER2 ORC1 MOB3B TRPC4 BCLAF3 TMED3 MCFD2 ZNF292 SMIM18 TM4SF18 CAT MAP3K5 SOX18 CREG1 MDH2 CDKN3 PDK3 ARRDC2 ISCU GRB2 ANXA9 FANCB DNASE1L3 RBM15 CCL14 TYMS THSD7B LSS TNFRSF12A SLIRP PTGES NUF2 SPMIP11 HSPG2 NDUFS5 GPR18 SCD5 UACA RLF SHCBP1 RFNG DDIAS GFPT2 PATJ RBL1 ITGA5 AASDH GLRX5 UTP20 DBI BTBD8 MARVELD1 ESPL1 CENPF SLC16A4 GABARAPL1 DNER KRT24 MT-CYB KLHL3 MMS22L BPTF SLF1 LAMTOR5 GCNT1 C2CD3 XRRA1 SKA1 S100A6 PRR14L MAPRE3 MYL12A RP2 AFF2 BAZ2B NR2F6 EMILIN3 BGN PREX2 TIMM8A CENPA NIPBL MSH2 FHIP1A MRPS7 MOB4 SWT1 MRPL50 LRRC74B NSD3 YWHAH OCIAD2 CLIC2 C9orf78 TIMM17A SERPINE3 ATF7IP MYH14 YPEL4 MAGI3 RAI2 TBC1D32 DNA2 POFUT3 SPATA1 LOXL4 LRBA MARCKSL1 ZNF236 LDLRAD3 FEZ2 ASF1B PSENEN CCDC14 SHCBP1L CREBL2 SNTB1 CCDC66 SHISA7 MAFK F11R MCL1 MAML3 TASOR KCNK3 TC2N MRPL57 TXNDC12 DTWD2 RGCC GPR153 DOCK3 ESM1 DOCK11 ASXL3 A2M FBL PSAP TNR ZNF454 NENF SIPA1L2 ZNF566 CD63 AMER1 ACLY DPH1 MINDY4 ACO1 ATP1B1 MASTL MYO19 HLA-DRA SLC13A5 PLEKHM3 FMNL2 AGO2 ATP6V1E1 S100A12 ETHE1 MT-ND3 MTUS2 ZNF219 UBALD1 ANGPTL1 RALGAPA1 MGST1 TREM1 S100A10 CDON PRSS48 ZC3H6 PTPDC1 ACSS2 SULT1A3 DPEP2 SPATA6 PMS1 VCAN CLPTM1 HUWE1 TBC1D31 NDUFB3 RGS3 CCDC124 NUDT14 SLC43A2 HSBP1 METTL25 SLC25A3 TRUB1 CCDC80 PRC1 GTF2A1L MAMSTR KCNAB1 ARHGAP11A GPR75 CHMP1A UBR5 FDFT1 APOLD1 MTHFD2 S100A4 GDPD5 PLEKHO1 GSTCD ATP6V1F ZNF367 MMP19 GCH1 RBM6 PSEN2 KIAA0586 CCN1 VDAC1 PPP1R14A CNTLN ALDH1A3 EMP3 LRP6 CLU COL4A4 ZNF317 LYVE1 CAPG TROAP TLR2 GIPC3 TPT1 MS4A7 SFT2D1 LHFPL3 CLCA4 FOXO4 SNU13 CACNA1D PARD3 TM4SF1 ACOT4 TICRR UBR2 C8A SNAP47 TSPAN15 TSC22D1 LEPROT RFC3 ZSCAN23 DDAH1 MAOB KCNG3 SKIDA1 VAT1L ACSL4 PAPSS2 CIAO2A TXNDC17 PHLDA2 PGRMC1 LINGO1 SV2C ZNF879 TMEM254 ADGRB3 SORL1 HHIP INPP4B MTFR1 BIRC6 CNTN3 GPR179 SLC26A6 C4orf17 ORAI1 DNMT1 MIDN SLC39A5 USP13 ANXA1 CEP72 ALDH1A1 NEDD8 HADH ADCY9 TIMELESS USP37 CENPP CCN3 HFM1 PDLIM1 PASK ACTG2 ZSCAN29 PLBD1 TRAPPC4 SLC4A11 CENPN PPP2R3A CIP2A CLIC5 TSKU SLCO4C1 SESN3 ADRA2B COX6A1 AHR FITM2 MGAM SELL IL17RB LRRK1 FBF1 CDC37 AHCYL2 MCM5 CAPZB HEBP1 LYSET HEY2 TIMP3 TRIB1 ST6GALNAC5 PCDHAC2 TNNI1 HTR2B HM13 ZNF891 NME1 SETX HSD17B1 CTSC CENPL DNAJB1 ERCC6 FOXP1 GHITM SERPINB8 HSCB ISLR2 HMGA1 UCP2 FHL2 CCNF LRRC19 SDR9C7 ZNF283 SLCO2A1 PPP1R12A WIPF3 CD14 RPL10 DNAJB2 GULP1 PCSK1N APOA1 PNKD GRINA DPF3 AQP9 HSD17B4 DCT ITIH4 SLC7A3 MPHOSPH9 RAB27B ATP6V0E1 SKP1 ETNK2 H2AC20 DCLK3 STAMBPL1 CRIM1 RELB PMP22 TPST1 ARHGEF39 AVPR1A CDK6 RFC5 HEATR9 RTTN TLK1 ARID1B ZNF704 CPNE4 TIAM1 NDUFAF8 ZNF827 SLF2 C19orf44 RUNX2 PLD4 PRDM10 PRR13 ATP5ME HSP90AA1 PRND NUP155 KANSL1 KIF14 VEGFA USP34 ELOC RUNDC3B MYCN SLC22A13 CRELD1 MICALL2 ARPP21 ARL8A IFITM3 CLMN DHRS1 ERGIC1 TGFB3 CTSB TMED9 SMC1B CTSH ZNF536 TENM3 MED13L ESYT3 GLCCI1 NANOG VCAM1 ERF YPEL3 SCUBE3 ZNF521 UNC13C BHLHE40 ADAMTS17 GPI MEIKIN AKAP9 KIF18A POC5 STX12 ETFB HERC1 REM1 CRYM PPARA FCER1G KGD4 CCNG1 PLTP ACKR5 CDKL5 FAM167B TENM1 IL4R STK32B ROBO2 TRDMT1 FAM162B CEBPD FOXM1 KCNA4 BORCS6 RHOD FYB2 LY96 CCNB3 NWD2 TNFAIP6 SLC9B2 SLC6A8 TLL1 KLF10 BOK INSYN2B SHISA5 RAB5C DOCK10 ST7L RNF150 BOLA1 MRO ARFGEF3 TFPI EPHA2 CHD6 KNTC1 S1PR5 TCEA3 IVD PDLIM3 MGARP NRK RAP1GAP2 INSR FSTL3 ANAPC1 RALGPS2 RARRES2 P2RY2 DDA1 DTL CFL1 SLC7A14 WEE2 NDUFB5 RHCG ECT2 STEAP4 ABCG5 ZNF35 RNF125 DNASE1L1 ACTG1 NACC2 NRDE2 COL11A1 HBEGF CD164 CPAP BICD1 NPTX2 CDC42EP3 PIMREG WDFY3 AIG1 CHEK1 ZSCAN20 LIPA XRN1 RPS16 KIF23 MFNG HIBADH PECAM1 ZNF546 PHYHIP GCHFR RICTOR CAMTA1 GPR22 GPR160 HERC2 RDH16 P3H2 NCAPG2 DAO HSD11B2 TEAD1 ID4 ITGB8 TMED8 IQUB RPL27 HSPB8 PIEZO2 HTR4 CD151 SIRT1 ACMSD SPTB ASPNAT E2F8 PIK3R1 C19orf53 CPED1 SLPI SHLD2 OLR1 SCPEP1 P2RX7 SELENBP1 POT1 EPG5 QRFPR ZNF287 NUDT7 ADGRL3 TNFAIP8 RAD51B ZNF84 INTS12 COMMD6 RC3H2 SC5D GPM6A NUP205 PPP1R9A CCDC134 DYNLRB2 TMEM205 PLAT EMC10 ZNHIT2 IRAK3 RYK HSD17B2 P2RY14 HOXC8 PIM3 SCD TSPAN17 ZNF514 HSPA9 NRG2 PHF8 LIX1L KCTD6 PECR ATP8A1 MGA COX5A PLSCR3 GPRC5A ACVR1B SLC5A6 KATNAL1 KIAA0513 JADE1 MLYCD STMN2 AREG RAD54L RC3H1 ZNF660 DMXL2 PLK4 PSMA4 KBTBD7 CPNE2 SERPINB1 CEP290 ZNF469 MAPK3 AVPI1 E2F1 BAG3 ASPRV1 ABCA1 ABHD4 ZNF594 CD9 FOLR1 PEAK1 MT-ATP6 MMP28 RAC2 NUPR1 MTMR4 ABHD12 CYYR1 NEMP1 HTATIP2 CDK2AP2 MPZL1 TM7SF2 BCORL1 MOSPD3 GPR17 AP1S1 H3-3A PAQR9 C4BPA SRXN1 EGR2 DDI1 SLC66A2 SMC2 C17orf78 CREB3L1 DSTN TRRAP FAT2 UBE2NL TUBE1 GLG1 MEDAG ESR1 SNX32 BMPR1B HSPB1 POLN ITM2C SEMA7A KLHL31 RBKS ARL6IP1 ADAM22 ZNF575 SP4 CD163 SLC40A1 HAUS6 FOS XKR5 ATRNL1 FLRT1 GM2A HOXD9 HHLA2 SEC11A IFT81 FIRRM ACSBG1 ADPRM USP40 ZNF483 PTGFR CORO2B BTG1 TRIP11 GABRA4 ABRACL MCM4 RNASEK ITGA7 ANLN UCHL1 ELAC1 IGSF11 MCOLN3 HELB TGFB1 COL4A3 TGIF2-RAB5IF PANX1 MT1A NUP107 CHD8 FAM111A IGF2BP3 HPSE2 DYNLT1 ATG4A CHST11 SERTAD1 CRISPLD2 MTBP ESCO1 DUSP3 SCOC FANCD2 DAB1 SORBS3 AIFM1 CABLES1 ABCA4 NOP10 RAMP2 DDRGK1 ZNF579 CACNB4 LAMTOR1 ZNF407 MSI2 FRZB DEPDC1B PTHLH DPYSL3 ADAMTS20 HFE FANCA LONRF2 MGP C1QTNF1 TMEM147 RPS28 PTAR1 SPDL1 USP9X MRFAP1 INTS8 SEMA3B OSTM1 UBB ZBTB37 PNPLA7 FANCL LMAN2 ZFP82 ACTR10 TMEM238 ATP6AP1 CDK5RAP2 FBLN2 RBM45 EML4 IER3IP1 CYCS TMEM158 FRAS1 DDIT4 TGFA ACAT2 VKORC1 COX5B POP1 VWA1 HOXA5 NF1 EXO1 CYTH4 CIT SERPING1 ADCY4 CDC7 FAM20A PPP1R3C RWDD4 ANKDD1B BSN THSD7A EPCAM RAB7A PCDHA11 HJURP FOSL1 ZFP36L2 AK7 MCM10 CCDC28A OVGP1 TRIM47 FOSL2 CHDH PDXK CD248 ALDH2 ARAP3 ZNF148 EXOC4 HSPE1 SH3BGRL3 MTCH1 C1QA IL1R1 ITSN2 HELZ DNMT3B HAPLN4 SRRM3 PLA2R1 MMRN1 SPG7 PENK MT-ND1 LRRTM3 EPHA3 CELF3 RABGAP1L CCDC15 PCK1 SPON2 TMSB10 ZNF81 TMT1B ARHGEF15 TTLL5 ANKRD50 CCNB2 BCAS3 TRIP10 NR2C1 PLBD2 PLIN4 WDHD1 ZMYM4 MRPL33 HEATR4 HECTD2 SMAD9 LRP11 ORC3 SEMA6B KIF15 CCDC81 TUT4 CCL2 NCAPD2 AURKAIP1 BCAP31 TRPM6 UNC80 ANXA2 SLC25A20 RAB6B SDF2 CDR2L SLC35F5 UBE2A TFPI2 MFRP COL6A5 ROGDI KIRREL3 ANKHD1 TOPAZ1 LMO2 SCLT1 SOCS1 CACNB2 HGH1 EFR3B EXOG MIPOL1 DOCK5 ACP4 PARG GXYLT2 ZNF782 RMI1 LRP8 NDNF CTSD PROS1 USP24 SERINC2 HEXB ZGRF1 ELOVL5 LHFPL6 CHTF18 SLC23A1 SACS FURIN ATP8B3 SYCE1 TRAIP PCBP1 ALMS1 S100A2 TNFRSF1A CCND2 EML5 ARSK SBSN RAD51AP1 FLT1 FAM169A DLK1 GSTA1 PDGFA ACTR3 CHRDL2 B3GALNT1 KRT7 PIK3C2A CHMP5 ABHD8 MSMB MIS18BP1 FIG4 RLN2 SARAF TBCA EPHX2 OLFM2 DPY30 CDKN1C CEBPB SUGCT SQSTM1 SELP PTP4A3 TEX22 ODAD2 RDH12 NPY2R CAV1 GAS2L1 HGFAC MAFG POLQ CHAF1B KIF20A MTPAP FNDC3B ARFGAP3 CLEC3B CSTB ELOVL6 C5orf34 LRRCC1 MICAL2 FSD1L OSMR GPRC6A LITAF GPR4 ZBTB20 PRELP SGO1 BCL3 RPL36A-HNRNPH2 PDLIM5 PCDH1 FDX1 FUCA1 DMXL1 CEP126 MCRIP2 CAVIN3 REV3L HID1 CHGA CEP85L UVSSA RETREG1 FBN2 MT-ND6 ADAM9 RFK GEM USP45 EGR1 NIT1 WDR19 TUBGCP5 NR4A1 ATG7 HK3 ARMC10 ADIPOR2 BRD10 FRYL SNX29 ALPK1 RAB25 HMCN1 RGS7BP CCDC77 SDCBP2 TSPO2 CDH13 RAC1 ACOT8 RAD51C ZDHHC9 ASS1 DUSP4 TRIB3 SACK1D EFHD1 TMEM160 CEP250 TTBK2 DNAH17 MAF MYBPHL POLD1 PHLPP2 ADAMTS1 CEP135 ASH1L CENPC ISLR CACNG5 SYNE2 GBA1 AGT CSMD1 GRAMD1C JAG2 TOMM7 SPI1 FREM1 FJX1 HIF3A EZH2 FAM81A CAGE1 ALG3 TMEM176A TXN2 DAD1 MTNAP1 SELENOM RAD54L2 AP2M1 DES RTN4RL2 CCDC38 RILPL2 INCENP NFATC3 SOD2 BCL6 TXNIP NDUFB6 TENM2 SEMA3F FBLN5 SERHL2 REEP5 RFX3 TSPAN13 KIF27 ARHGAP42 RFESD BDP1 JMJD1C NDRG1 HOOK3 SERINC3 SS18L2 RGS5 IDI1 STOM MICOS13 LSP1 TRPS1 USF3 GLA SLC25A39 RPL26L1 SPACA6 SLC30A5 ABHD5 UCMA ITPR2 SCAPER ADAM23 DYNC2H1 FAM216B STAC3 TGM2 MT-ATP8 ZNF461 ERH GGH TP53BP1 GNPNAT1 CMYA5 ADAMTS4 ACVR2B PSMB1 RTN4 ATP6AP2 BNC2 RRAGA PDE4DIP BUB1 GRIP1 PHC3 ARL14EP CYP51A1 SRSF12 TAX1BP3 IGFBP5 OAZ1 MCM3 DUSP5 CRPPA ADGRD2 RUFY2 COX7A2 OLFM3 QSER1 SCN1B COL5A3 LRIG2 EDF1 KIF11 PIGT RPL28 CXCR6 STON2 ABHD3 ZBTB25 CST3 LRPAP1 SIPA1 PSMB9 IL18 KCNE3 PGD CENPI SLC25A24 POLA1 CENPE RNF180 TMEM9B TBX1 SYT12 SMG1 PRSS23 PRXL2A INO80D SERP1 CREM MSRB2 PIBF1 CEP170 SOAT1 UGT8 COX18 PPP1R1B ATF3 HSPD1 CBX4 RBM8A ZFP36 FANCM CLSPN CLDN11 ZFHX3 PPA1 LCOR GLRA2 LYPLA2 RNASE4 ADPRH SLC44A3 LIG1 INPP5J CEP55 SMCHD1 CCND3 SMDT1 ETS2 LARGE2 MSH3 ESR2 ELN GABRP SPRY1 CEP128 PIF1 CHIA MT-ND4 H3C6 ARL6IP5 GMFG ADORA2B CALB1 STARD4 ABHD6 FBXO5 BRI3 CHD9 SCML2 TDP1 NDUFA1 UBN2 NDUFA13 CCDC18 TMEM45B BST1 CFAP276 ZNF569 SLC22A15 MACF1 CNGA3 MVK ZNF37A HMG20B KIF24 COL4A6 ITGBL1 PRTG ITGA6 CCNB1 CTSA SORD DOCK7 NR4A3 SLC7A8 KLF4 GJC2 SLC16A10 S100G NRF1 COL4A5 AFG2A WNT2B PSTPIP1 LDLR PCP4L1 ARHGAP28 MDH1 PHKG1 ACE2 GCNT7 LRRTM2 PPP2R2C ZNF703 RGS22 PRF1 LRRC70 TUSC3 FOXJ1 CISD2 IFNK AGPAT1 ATP6V0B TMSB4X COL12A1 PEA15 CNN1 GNRH1 SERPIND1 SENP7 FDPS CACNA2D3 PTGS2 PTCH1 SDK1 C1QC SCAF8 SIDT2 NHLRC2 ZKSCAN7 ME1 GLI1 MCF2L2 GREB1L MCM2 ZAR1L PCDH9 SLC39A7 CRTC2 COL10A1 LIPH GABRR2 PIK3IP1 LRCH3 CKAP2L PKIG SDC1 NBN ATAD5 SLC26A1 ABCB6 CXXC4 TSPAN3 OR6A2 NBEA RETSAT DUOX2 ZNF507 ICAM1 DCAF17 SPSB2 CD38 HMGCS1 FADS6 PGAM1 TRAPPC5 RCAN1 AKR1C2 NSUN6 EAF1 KIF5C GINS1 ARF6 KIF26B PAQR7 CKB ARHGAP32 NR3C2 PLEKHG1 BRIP1 DPM2 RGS20 ATG101 SHQ1 NFIL3 CSPP1 GNAT2 ARPC5 FIGNL1 DNAAF2 DTX1 SPTA1 PLK1 SPC25 STK17A ZNF618 FOXC1 TIMP1 BRAF ARMC8 GPR19 CYB561 CD44 NFX1 PCLAF LENG9 DAB2 MT-CO3 IHH LAP3 CHST7 PDE6D CEP152 SDF4 AIF1 H2AC6 DIP2B TSPAN12 ARX ITM2B TP53I11 CILP2 SH3TC2 ZNF532 SPRY2 NCOA1 LRRK2 DCLRE1C ZRANB3 CETN2 ASPM CD93 MXD3 PURG TSFM LAMP1 CNDP2 L1CAM PTN RDH10 GPR87 RAG2 BRCA1 CENPK PRL MLLT3 GPLD1 SETD2 E2F7 NPC2 SMAD2 HMGCR MLH1 ECH1 ECPAS MYL9 RPS6KA6 TESC ALDH1A2 C8orf34 POSTN CSNK1D POLR2I ZFYVE21 HOMER2 STXBP4 BIRC5 CPOX MRS2 TRIM9 OBSL1 TNFAIP2 KLF12 CCL5 SPATA31G1 BUD23 IFNE CPE TAOK1 HSD17B6 ADGRF5 PROCR SLC26A2 TREML2 PHTF2 PHLDA1 CDCA7 RHOA EDA CCDC150 GCLC NRARP ZNF658 TANC2 SETBP1 TTC21B ZDHHC19 ZNF304 FHOD3 C1QB H2AJ SESTD1 TSR3 DISC1 POU2F1 CNEP1R1 ZNF70 AP4E1 CXCR4 ZNF484 SPINT2 RASSF1 CUL7 RBAK INTU PNOC ACE PLEKHH2 MPHOSPH6 CACHD1 IRF6 LPP SLC1A5 TMEM229A NDC1 RND2 TSPAN5 LAPTM4A CDH5 KLHL32 SLC25A17 ARHGEF38 SEC11C MAGT1 PRKN RIBC1 SMC4 ADRB1 PRDX6 BRWD1 RHPN2 MNS1 POC1A ISOC1 CISH RAD51 BBS9 ZFP36L1 CDC42EP1 CACNA2D1 GLOD5 RAB30 ENAH TMEM88 STAR ST3GAL5 BTBD18 LRRN3 ACHE EPHA7 ZBTB44 GADD45B CCN2 ST6GALNAC1 SOX5 GPR82 ZNF250 PRR11 ZNF3 PTX3 CKAP5 TMEM131L HS6ST2 TP53I3 ULK4 KIF22 CDCA2 IBSP NRIP1 RPS20 RAB2A WNK2 KCNJ8 CCSER1 UGP2 PHF14 XYLT1 CDCA8 IQCH C1QBP FSHR CXCL2 HES2 C8orf48 SLX4 DIS3L2 BRWD3 GATAD2B MED13 CTSV MT-CO1 CRIP2 DUSP6 SRI COL17A1 HRAS SMARCC1 RPL34 GPR52 CCDC122 SMIM26 RGS1 DHRS4 SOX17 MAP9 NEIL3 ZFHX2 TMEM52 NR6A1 RLBP1 ASAH1 HNRNPH3 CDH16 CD101 FABP6 LACTB2 TINAGL1 HECTD1 CFP SLC26A7 TNRC6B ADGRA1 ANGPTL8 DNASE1 CP VPS13C EMILIN2 RIF1 RGSL1 SAT1 PPP2CB ERCC6L PLA2G3 GINS4 IRS4 CDKAL1 MRPL22 LIMA1 N4BP2 ABCG2 IRS1 GMFB MMP24 PC SFXN3 DHRS7B CDK13 MAPRE2 FABP2 ZNF624 DHCR24 EIF1B NEBL CREBRF PLEKHA7 PRDM11 DUSP2 TOLLIP CACNA1E CDC6 NIN MANF CCL8 ADGRG6 ZNF185 PLK3 CD53 OSBPL8 DNM3 WWOX MGME1 CPEB2 F3 NDC80 NDUFB11 SELENOF MELK TGM5 LRGUK USP49 TNFSF12 LRRTM1 C1QL3 UFD1 TUT7 EFNA1 GAPVD1 RERG NDUFS2 MT-CO2 DENND5B ZNF385A RASD1 ECM1 NINL SMAD5 GUSB MLLT10 NAALADL2 SLC25A16 RTRAF TTC28 TRIO MEX3A DUSP26 PDE2A CTNNA3 PABPC4L HCN2 CHCHD10 BST2 SIPA1L1 ZFAND6 LPCAT3 TRAM2 SLC10A7 TPX2 PIM2 SLC10A1 SLC51A MYO10 DLGAP5 MAPK11 CEL FANCI METTL21C PRDX3 LYNX1 KIF12 EMC4 SERTAD4 RASAL1 NOS3 CACNA2D2 S100A11 DNAH10 ANKRD22 GINS2 CIBAR1 UBL5 MYH7 FAM174B VPS13A DKK3 PSMB8 H2AC21 IGFBP4 ELAVL2 ADGRG1 CDCA3 ID2 IER3 DCLRE1B ALOX5AP ZNF518A TMEM50A SHE SHANK3 ZNF311 DLL4 PSRC1 WRN ACSM4 MYBL1 NBAS TRPM7 RPS12 CNTNAP5 VPS13B DNAI3 MYCBPAP DNMT3A MOS IMPG2 ARID2 SEMA5A PLGRKT AK1 IKZF2 QPCTL ARMCX3 GPR161 DIAPH2 GPSM3 SHISA4 CHAC1 NODAL CCDC88A FGD6 ARRDC3 FAM110D CAMK1D MDN1 PNPLA2 SELENOP DUSP1 PDGFB CASP8AP2 RIPK3 TSPAN18 RGS2 PRKCB IGSF6 MT-ND2 DGKI BORA MSH6 ME2 TBC1D5 QDPR HPCAL1 AP1G2 DMD LPCAT4 C9orf152 GPX3 MKX HABP4 CDC42EP5 ATP5MK GOT1 ABCC2 DEGS1 CNTN2 GSTO2 SFRP4 MTCL2 HEY1 CEBPA ENG ADGRV1 PMEPA1 ZNF135 CENPT TRIM36 GUCY1A2 TMTC2 SNAI1 ELAPOR1 ACVR2A AEBP1 RNF11 MMP23B ZNF638 CEP162 ZNF235 A4GALT TRANK1 MIEN1 PAPPA2 EMP1 THY1 GLTP ARPC5L INSYN2A TASP1 LRFN5 H1-3 CPLANE1 OSTC RPS6KA3 DAPL1 SNX10 NHS GEN1 RTKN2 WNK3 MORN4 P2RY13 TRIM33 KCTD4 OMG TTK ZFP14 GPRC5C SLC24A5 PLEKHA8 B2M PCYT2 NAV3 MAP1LC3A UGDH FER BLVRB KMT2C USP3 GRN PLVAP PRDM5 CXCL12 PDAP1 NAV2 STAG1 ZNF684 SDCCAG8 HMMR CACNA1B FADS3 ITGA9 CLEC1A DCDC2B OPHN1 ASXL2 GAS2L3
Column: 40813_2021_226_MOESM4_ESM.xls-DEGs-Unnamed_2
Caption: group, 1,376 genes were down-regulated and 1,419 genes were up-regulated in XL group (Table **S4**)  Additional file 4: Table S4. DEGs and DSGs between XS and XL groups

Paper: PMC8411529 (part 1 of 3)
